Paper: PMC6963425
Source: Rummagene, which extracts columns of genes from supplementary tables. Genes are given as human symbols even where the study used another organism, and not in the table's order.

Column: vaccines-07-00160.nxml--Gene_Name
Caption: genes carried GAS element in abundance compared to the ISRE in an IFN-independent manner (**Table 1**)  Number of ISRE and/or GAS in selected ISGsDDX60MX1IFI6LY6EIFI35STAT2IFI27L2ACKR4NLRC5GBELOC112533211
Genes (10): ACKR4, DDX60, GBE1, IFI27L2, IFI35, IFI6, LY6E, MX1, NLRC5, STAT2
